Paper: PMC11476424
Gene lists read by software from the paper's tables and supplementary files (Rummagene). Names were converted to human gene symbols, whatever the organism studied; row order is not kept.

Column: jcm-13-05775.nxml-Table_2-Cytokine
Genes (7): IL17A IL13 IL6 IL4 IL9 IL10 IL5
